Paper: PMC9760319
Gene lists read by software from the paper's tables and supplementary files (Rummagene). Names were converted to human gene symbols, whatever the organism studied; row order is not kept.

Column: 41239_2022_Article_366.pdf-1-Groups
Genes (5): BAG6, C6orf47, CLIC1, GPANK1, PRB3
